Gene lists read by software from the paper's tables and supplementary files (Rummagene). Names were converted to human gene symbols, whatever the organism studied; row order is not kept.

Genes (1619): RAB29, CFAP47, ELMO3, TRUB2, FTHL17, MYBPH, UBXN10, CABP7, MIER3, TMOD2, TEX26, NUDT11, CYRIA, WFDC5, NCAM2, PLXNB3, UBE2D2, ZNF333, ACAP1, LRRC4B, TMEM41B, ZNF74, ATCAY, SNAP29, CFAP97D1, TMX1, FAM24B, SPEN, ZNF317, STAB2, CCDC88A, GPATCH4, SDK2, TIMM13, ADCYAP1, POLR2J2, KCNQ3, ERVMER34-1, PTPN3, CROT, APOBEC1, PLN, CPPED1, IQCK, SSTR2, ANKRD1, CACYBP, CERT1, NUMBL, ADIPOQ, SLC25A43, FOXE1, GRID1, ZFP57, DKKL1, SLAMF1, GNAQ, SMNDC1, MRPL44, CCDC148, CDK7, PDLIM2, CEBPA, PTPA, HTR6, ANXA5, CDC42SE2, DOHH, ADAMTS4, TRPC4, DDX51, TTLL3, POLR2L, CETN2, PAEP, KCNV2, SPA17, OSBPL3, IFT46, HMG20B, GRHL2, MYBPC1, CD3E, TNFRSF10C, CIDEB, PHKB, NTRK3, VAMP8, COL16A1, ARHGAP21, KCTD4, STAP2, LY75, LPCAT3, FOS, IFT27, CARD18, EMP3, COA4, EARS2, ALPL, KATNAL1, PTPDC1, COMMD10, ANGEL2, CYSLTR2, LTBP4, CAND2, HABP4, RRP8, FRMD6, HLA-DQA1, RASL10A, KATNIP, AWAT1, CCNDBP1, TMEM130, ACADL, ATXN3, RTF1, HS3ST2, TAB1, SMIM5, PDZD7, PPBP, ZFHX4, SLC17A7, CRYGC, PHPT1, HDAC11, KCNK2, TMEM59, PRKAG3, RSAD2, ENPP1, PGM2, DPT, PIM2, BTN1A1, CD79A, SLC22A5, IGK, GJB1, COLGALT2, CEMIP2, SPIN4, ANKRD34A, LMAN2, GZF1, IFI6, FASLG, KLF10, PDE1A, DNAAF3, ANKRD26, DNM3, SORCS3, RIBC2, ITGB5, GLIS1, MOK, UGT2A3, PSTPIP2, SLC35A4, CAMKMT, DOLPP1, QSOX2, CFAP119, FOXI1, FLNA, RTN4, PPP2R1B, GJD2, TTC31, SPCS2, CHST4, POU2AF2, OR7E24, EXOC2, HGF, DCTN5, GREM1, ELAVL4, VPS37A, INSYN2A, UGT1A6, SRP19, GABRG1, EEA1, EGR2, CALD1, DSG1, SDS, KCNQ1, SLC22A23, PTP4A3, SLC24A3, TSLP, GTF2H1, OR51B2, LDB1, SLC2A13, APRT, CFAP46, FGFBP3, CATSPERG, PAGE5, SBNO2, CMBL, TRIM9, PPIB, CNOT11, GLIS2, NOD1, FAM174B, CCL19, LRTOMT, MYL3, REEP5, ENAH, DNAJA1, GEM, LMCD1, CLDN4, GAD2, LMAN1, OR1J2, MLYCD, UFD1, ARHGEF16, RGS2, DCAKD, CDC50A, MYO6, MYL9, DAOA, KRT40, ENOSF1, MAGEL2, DISP2, INTS8, WDR36, CELSR1, GSX1, SGPP2, APTX, LRFN5, CDC37, CDH10, DNAJC24, SH3TC2, FEM1A, COMP, TDRD1, RNF183, PSMA2, RBBP8NL, PIK3CD, PSKH2, COG1, TBCB, EEF2, CAPS, PALS1, ZIC1, KCNG4, SPATS2L, SNAP91, GRAMD2B, EID2B, CERS5, UGP2, TXNRD2, UGGT1, GRIA3, CD209, PRDM13, MRPL33, SERP2, GET4, SLC66A1, FAM9C, RAD51B, RUNDC1, PRKACA, ABHD11, ZNF44, GALR2, ADCY2, CD2BP2, CILP2, NAGK, HIPK4, P4HA3, MX1, GLT8D2, ID3, DCLRE1A, RUBCN, ZNF114, SLAMF7, ERLEC1, SELE, CDK2AP2, TCERG1L, IGLL1, UQCR11, MAGI2, MMP19, AKAIN1, TWIST1, MYO5C, LZTFL1, KITLG, MEOX2, HESX1, ADAP2, SP8, FABP7, MOB2, CDS1, YJU2, PSMD10, MAP7D3, RS1, GLB1L3, RSPH3, MSRB1, NDUFA7, PLA2G15, PET100, PERP, GP1BA, PNPLA1, ERCC8, SAMD4B, ZNF264, TIPE3, OSTM1, ZNF25, ACTL8, PNPLA4, BANK1, KIAA0232, FBXO42, CASTOR1, NXPE3, ENOX1, ARHGEF18, OXER1, RGS6, GPR39, TNN, CRACDL, CNGA3, PLPP4, NEBL, ALG1, ACTC1, OR4D1, SYT14, SLITRK6, YIPF5, ACKR3, NUP50, SLC45A1, MMP8, REEP2, PAX3, MYL2, EGR1, AURKC, EXOSC1, GSTP1, TMEM200A, KRT222, POU4F2, CBLN4, CST3, NDUFA11, CACNB2, SMIM14, PHF21A, PLD5, PRKG2, TCEAL7, NPHP1, MRPL40, POMGNT2, NEK7, TPM1, NACC2, HBEGF, NLGN1, A4GALT, TZMP1, INPPL1, LRRC8E, XYLT1, BCL2L1, TTLL12, PIGH, SYCP1, FBXO38, PABPC5, MPDU1, PRRT2, FBXO2, FNDC7, NHLH1, SCFD2, SLC39A9, ZNF146, PHTF1, DAGLB, TICAM1, ZNF521, SRGAP2C, ZNF568, DRC4, ALG13, CCDC125, ANKRD27, NKAIN3, NQO2, COL8A1, CRYAA, LMF1, IVD, KLF7, FEV, TBC1D16, CCL21, C11orf58, STXBP2, NFIX, MTMR10, CFAP206, RNF126, GNAL, OSCP1, SLITRK1, SYNC, RIPOR3, RIPOR1, STK11, SLC35G3, PLP2, NETO1, STC1, TBC1D8, PARP15, ITGA6, RANBP2, CYB5B, MAPT, DSN1, NLGN3, SERHL2, PSMC4, LRRC8A, CDO1, SPNS3, RIPK1, KCNK10, XIRP1, SPIC, SYNPR, ZNF33A, HSPB6, C2orf80, STXBP6, TSPYL6, GPRC5C, AGRP, CNOT8, TTLL2, QSOX1, ANGPTL1, DSC3, SRP54, TXN2, POLRMT, SLC6A15, FGF16, CST4, CUTC, SEPTIN4, ZBTB6, LDHA, LAX1, GABRA5, PDIA3, TSPYL5, KLF17, GPR65, TMEM126A, SLITRK5, HTR2A, BTBD2, VPS13A, ZNF121, ZNF266, ZNF747, ENSA, KCNJ8, PLEKHB1, TMEM145, CHM, SKIDA1, SREK1, FDXR, LARP1B, CTXN3, ERRFI1, RFK, TSG101, SIGLEC6, DNAJC3, CXorf65, GTF2H5, SLC17A5, NKTR, BSG, ACAN, NCKAP5, HNRNPUL1, IGLL5, DCTN3, TUB, SIRPG, PTPRN, UFC1, THBS1, NEXN, PFKFB3, ASTN2, CTNNBL1, TXNDC8, GFRA2, TPSB2, ZCCHC10, ATP5F1D, CEACAM8, LIN28B, FARS2, GJB2, GNAO1, SLC12A2, PLS1, TIMP3, ZNF443, SHKBP1, GALNT15, KIF9, CHRND, WFDC9, FRZB, TMEM231, DLL3, CDH1, SPOCD1, EPCAM, LRG1, CARTPT, ESR1, MRFAP1L1, SNF8, ATOH7, UXS1, CHRNA9, MAP2K2, CYBA, CNTLN, EPC1, DGCR2, COL10A1, ARHGAP28, MYOD1, ZC3H7B, SLC20A2, ZNF438, CADPS, NCLN, WDR18, ARL10, ZFP36, SGMS2, KRT19, OPA3, DOCK11, TBC1D20, SLC32A1, DLGAP1, CFAP251, SEC61A2, IK, PRRC1, SLC16A11, SIRT6, PDGFA, C14orf39, ANKS1B, CELSR2, RRP9, FAM216A, FOXN3, TMEM144, DGKB, KIN, MATN3, SKI, WASHC4, GBA3, FBLN2, SLC6A1, ZC3H12B, HLCS, PYHIN1, GOLPH3L, EFS, VPS18, ABL2, SPATA33, ABCB7, PCDH9, MYT1L, NECAB2, DIO3, NOS1, CANX, THOP1, GTSF1L, MAN1A2, ZNHIT2, RXFP2, L1TD1, UNC13C, OR5J2, PITPNM1, COQ8B, ELMO2, LLGL2, TBX21, NANOS3, GABRD, CHMP2A, HINT2, USP48, MCAT, PPEF1, VPS39, ISOC1, DOC2A, IL16, COL11A1, LSM7, OR2F2, SSPN, RGMA, CNN1, EZR, SPHK1, CYB5D1, OTOS, ADAM10, CYP27C1, CD248, DIPK1A, ZNF555, LPL, MRPL38, CH25H, COA3, CTR9, CRISP1, CDK6, RNF151, SETD4, SVEP1, CDIP1, SPPL2B, ENPP4, ANGPT1, E2F1, TMTC4, MFF, ADAMTS5, AIFM1, ZNF638, OGA, PI15, ICA1, LPAR4, PPP2CA, MYBPC2, PIN1, PKP2, PTPRZ1, BBIP1, PIERCE1, EGLN3, AP1M2, LMX1A, ANAPC4, ELSPBP1, CLDN3, EIF4G3, PLXNB2, RND1, NTRK1, SMU1, ELAVL2, TTC12, MPND, GRID2, PCDH10, RHBDD2, SPACA6, WEE1, KLF2, LY9, SAFB, XDH, MBD1, DNALI1, MARVELD2, ASCL3, COBL, MPDZ, ISL1, SERPINA1, RAB18, MCHR1, TRAF3IP3, NKX2-5, SLAMF6, SULF1, GFM2, LGALS13, TAF3, HSD17B14, ZNF541, PRSS35, DPP9, MGST2, DPF1, SHB, ATL1, C19orf25, IRF2BP2, APOE, ZNF396, PCDHA5, PPP1R3E, CALCR, PTPN20, MLNR, SIRPB1, SRBD1, NR2C2, SLC4A7, CLINT1, XKR4, USP1, CEP57L1, ZDHHC4, E2F2, PLEKHB2, WNK2, TBL2, HVCN1, NOL4L, FNDC1, TMEM205, DYRK3, TIPE1, TMEM214, SRA1, PDXK, MRPS21, ZBP1, SLC9A9, RASAL2, SIX2, DYNC1H1, CHP1, SCRG1, CXCL13, ST14, INSR, CSRP3, C5orf15, PRAF2, KIZ, RLIM, VSTM2A, COL6A6, SCN3A, GLT1D1, RANBP1, LUM, LIPG, ATXN10, VGLL4, IKZF1, OR10D3, OR3A2, ASB14, TBC1D12, PELO, OMD, TTI1, LYZL6, MIF4GD, SNRK, LRTM2, HSPB7, SHOC2, TIMP2, B3GALT2, FADD, NENF, SAMM50, KLF6, ERP27, CD24, ADGRD2, F11R, UBR3, RUNX1T1, JAKMIP1, LAMTOR1, TMEM273, SH3PXD2A, PGM3, NSD3, TRAPPC2L, BATF, ADAMTSL1, CDH3, KRT37, PIRT, PSMA1, SORBS1, MISP, CTNNA1, ACHE, BBS12, EPB41L4B, HSD17B4, TMEM119, LTAP1, TCEAL2, H1-6, GUCY2D, GPR3, TMEM255A, SNCB, MFSD12, EXOSC9, GTF2F1, SMAD1, EEF1A1, BPIFB4, INSRR, RBM47, RTN4RL1, LRRC8D, AKR1A1, IARS2, TBX22, GZMK, ITGA11, EPHA7, KAT6B, TNNC2, GPR68, ARID5A, IFFO1, HYKK, LMNB2, OPRM1, CER1, BMP5, TPM2, EHF, SLITRK4, CRYBB2, SRRM4, OPTN, DHODH, KLHL22, BCL2L13, KERA, TNFSF4, ALDH1L2, SNX19, PHF20, DPEP2, TNP1, ECI2, MUC5B, SERTAD2, VPS26C, PDLIM3, PDGFB, STOML2, PAX8, IFT56, FMR1NB, APLP2, PTPRCAP, P2RY8, C22orf42, CIMAP1A, RAD21L1, FN3K, ZNF527, UBXN4, PRRC2B, ITFG1, NME4, SNX13, ZBTB12, PODN, ANO9, MRPL54, NT5DC4, SRPK3, ICOS, HTR1D, TMC7, RNF175, DDX3X, TMEM221, IRF4, KLHDC10, SRFBP1, ENDOG, ABCA13, MICU1, CRYBB3, NFKB1, HSD3B7, CAAP1, GZMH, CNTNAP3, ARHGEF5, SSR1, ZP1, CRYZ, ZNF195, ASH2L, CLDN9, ARMC5, ZNF462, ARFIP1, LMNTD2, STON1, BIN2, DCAF12, MZB1, TBCD, SH3GL1, FHIP1B, GNAT3, TFIP11, PAN2, UBE2E2, CARD10, SEC24A, CD27, DNASE2B, ADH1B, SLIT2, UPK2, RARS2, RGS1, SNAP23, HMGCLL1, CCNO, CEP350, NDUFA2, RASGEF1B, SH2D3A, SCAMP4, ANKRD34C, CCNG1, INSM2, C1orf210, THBS2, CLVS2, PARD3, VMO1, XBP1, FGF10, ATF5, ZNF831, MYDGF, KRT77, ANKRD9, CHST6, NDP, ARHGAP24, ELFN1, ADRA2B, LIN9, KCNA4, SKIL, MMP13, THEMIS, LYST, TOGARAM1, PRLH, MCMDC2, OR1D5, CLDN7, CCDC40, IQCE, AKT2, TRAPPC5, OAS1, THBS3, TAS1R1, FCRL3, EIF1, ARFIP2, DLG4, MBNL3, PLEKHA7, HIF3A, FOSB, RANBP3, SHISA5, OR51B6, DOCK9, RNF14, ACSM5, PPM1M, ERGIC1, RRP1B, SLC35F1, MRPL30, DRC2, CAPZA3, CIMAP1C, FRYL, TFPT, C16orf46, CST1, ADGRG4, BAIAP2, IFIT1, MRPL23, DUSP2, ABCC11, CDYL2, ZNF557, SPCS3, VARS1, CYP2F1, LRRC56, GAP43, MXRA8, HPGDS, DNAJB7, GAPVD1, SLA2, WDR17, HFE, GABPA, ARR3, SCRT1, ABCC2, DNAJC15, OAZ1, LONP1, JUND, FCRLA, A2M, TMEM45B, SYNGR2, TP63, ALKBH7, FAXC, UBL5, ANKRD44, ZNF780B, NR2E1, SLC9D1, USO1, KIF25, SLC6A4, ISL2, SPZ1, MAN2B2, VPS29, AP3B2, ANXA3, CCDC177, VPS37D, TMEM53, PPP1R12B, KCNT1, RGS20, KCNIP2, IDE, ATRN, PRCP, TENM3, LARP7, CLASRP, ARL15, CPNE5, MKNK2, QTRT1, PMP22, EDNRA, L1CAM, DDO, INHBA, LIPJ, DNAJB13, PPP1CA, SH3GL2, ATF3, LAG3, GLRA2, YIPF6, PRAMEF12, MXRA5, CRX, ATP2C2, MAD2L1BP, PABIR3, DSCAM, P2RX4, AKR1E2, UBQLNL, SUGCT, CFAP91, FBXW5, OR6B1, EXPH5, TMCC2, INTS12, MED17, RPS6KA2, TNFRSF17, EIF3G, ANKRD60, PDE10A, ETF1, EPHA5, ZNF215, STX18, LRRC15, KIAA1755, APC2, MCMBP, ABHD17B, ENO3, SLC20A1, MICOS13, CIC, ANKMY1, NAT16, UBAP2, CAPZB, EML5, CFAP52, ACAP3, MGAM, FGF5, COXFA4, FHL3, CFC1, IL6ST, NODAL, RDH8, TMC4, OGFOD2, TRAF5, SLC22A11, GGT1, GPR137, MTNR1B, MYPN, SMARCAD1, AACS, KIF2A, ZNF106, INA, FGF23, DMXL1, CFAP221, NDFIP1, SH2D5, MYOT, FXYD5, PLIN1, ERICH3, PTGES2, SEC23B, KLHL25, ST6GALNAC1, METTL9, METTL6, GAB3, RIPK4, LAMTOR2, KALRN, DEFB129, DTX1, CAVIN1, PTPN4, HMGCR, CLDN10, TJP2, TOPORS, JHY, ZBED4, CD28, KIF1B, MLLT10, CSTF2, KMT5B, PRP4K, RABEPK, CRTAM, EPM2AIP1, DNAAF5, NYAP2, ZNF689, SLC16A14, NFASC, SMIM15, P2RY14, CAMK2G, EPYC, CSNK1G2, CCDC159, LAIR2, TMEM132D, SCNN1A, ZMAT3, BLK, CD300LB, BAG1, ABCB5, NUDT22, PSORS1C1, FBXO21, GNPNAT1, ADH4, NEGR1, MRPS7, MDM2, ZNF586, STARD9, SMIM22, DDX50, BNC2, A4GNT, SLC52A1, CYP2C8, TMEM33, FBH1, TFF3, HMGXB3, JAG1, TSSK3, DRC10, SRGAP2, TNNC1, CCL13, ZNF75D, ZNF836, PSMA8, GRIK5, TUBGCP4, GSE1, SLC13A4, SIGLEC1, ADAP1, IL22RA2, MEGF10, DERL3, NFXL1, EID3, CFHR4, PSMG3, CALY, RNASET2, SLC40A1, AKT3, NUCB2, EMB, CAB39, CLCA2, TPST2, GALP, MTO1, PADI2, ACTR1B, GNAS, CYP27A1, ZNF70, MAGEE2, TMEM9B, TEX13A, POLE3, FAM20B, USP10, RNF121, BMPR2, GPR183, RBAK, POLR3G, AMPD1, RTP3, RORB, SPTLC3, TAMM41, EPS15L1, JUN, DPYSL5, THRSP, ST8SIA1, KLHDC9, NTMT1, CNBD2, ASAP3, MS4A1, ERF, GNGT2, SLAMF9, AKAP13, GFRA4, BAG4, TMEM59L, SPOUT1, FZD7, RIPPLY2, SLC1A2, ACTN2, MKX, SEC61A1, SFRP2, OSTC, FAM174A, CYLC2, KCNH5, BCKDK, CHMP4C, AKR1B1, HECA, RGS16, SLC30A5, TCF7L2, C1orf198, DACT3, AXL, SLC52A3, CCL28, PAK6, ZNF540, FOXA2, SIGLECL1, KRT20, MAMSTR, SYCP2L, RAB21, SLAIN2, KCNJ1, ZSWIM5, ZNF480, ILDR1, SPINT1, ZNF823, ASPN, ALPK2, PPP1R3A, LIFR, NKX2-3, TTLL7, BRINP1, SLC39A12, CCDC28B, GCG, TMOD3, ACAD8, ADM2, CCN1, COMT, BCL11B, ATG12, OR5H1, TCL1A, DEAF1, GTF2I, ZNF575, KIAA0408, VGLL3, RESF1, GORASP2, TUT7, SEC22B, AGPAT2, DMRT1, MSS51, SDF2L1, EOMES, NR4A1, CYB561, MAGEA12, CAMK1G, DCLK2, PENK, LAMTOR3, TAGLN, GNG2, MAFK, CASD1, RGN, UBE2QL1, IL20RA, FCRL5, ZNF688, TM9SF2, MFAP4, OCIAD2, FBXL19, GNB3, PEX26, FAP, FOXA1, ANKLE2, PTTG1IP, F2RL1, RHBDD1, PDE9A, KPNB1, PRSS8, SLC39A3, LRBA, SLC27A2, PROKR2, RHOH, SCARF2, SACK1G, ABHD17A, GFI1, CYP2A6, MTREX, ZNF221, RIMBP2, CIRBP, GHRHR, ZNF546, FAM47A, CCDC50, DUS3L, SYNGR4, CISD3, GDNF, IFT57, FBXO15, DNAH14, IAPP, CAMKV, ZNF513, MFSD2A, FBRS, C19orf47, B3GNT8, KDM4B, DMRT2, TNIP1, PLIN3, RPH3A, RAB17, CHD5, ISM1, MREG, PCARE, ICAM3, AMMECR1, PRRX1, LSAMP, TMEM134, COL5A2, STRAP, AARS1, STBD1, SUZ12, PHOSPHO1, UCN3, MN1, BRPF1, ARL4A, TMEM151B, SLC30A9, CBLN2, RRAS2, CST8, RHOV, HNRNPK, RHOBTB2, ZCCHC24, DDX39A, CCDC62, SERTAD3, BEND6, TNK2, CD1D, CDK5R2, TAS2R39, CRB3, GRK5, TMEM42, HSPA12B, CEACAM21, FXN, SLC7A13, SH2D1A, DRC9, PCCA, NR4A3, RASL11A, NXPH1, CFAP45, IKZF3, MAPKAPK2, SAMD3, TMEM196, DLGAP2, PKP3, CHAF1A, CYP2E1, ZMYM5, LRP1, EIF4EBP1, LNX1, EXT1, MAST4, HP1BP3, NDUFB6, LMBRD1, DUSP7, TPSAB1, TNS1, RCC1L, PRDM1, MSRB2, L3MBTL2, TMEM165, HSD17B6, HCN1, DOCK3, SMR3A, RAB3D, KRTAP4-8, LRGUK, RPS29, FAM174C, PRTFDC1, PLEKHH1, SLC33A1, DOK1, CRYGB, PAX7, PCSK1, G3BP2, MPC1, RANBP10, ZNF57, LTBR, KIF1A, TLE1, DNAJC1, KCNE4, PDCD4, PBDC1, HROB, ALDH1L1, POLR2E, P2RY10, ERO1A, APOA5, HCN4, MAP6D1, RCOR3, MAP4, CLPP, EPS8L2, NDUFAF1, ADGRA2, RWDD1, MYO5B, WARS2, CELA1, JPH3, CREM, SEMG2, FLNC, CERS2, SAMD1, ZFP42, IL1RAPL1, RSPO3, PPME1, CLIP3, C5orf46, CAMKK1, ZCCHC13, TMEM200B, UCHL1
Column: JCMM-28-e18021-s011.xlsx-Sheet1-Unnamed_5

Genes (1943): NFS1, ABL2, IKBKG, DKC1, KIAA1958, TACR3, GPR18, SNAI3, CXorf38, NSMCE3, HHIP, ACP1, CAMK4, TNR, CYC1, ZP4, GSTA2, ACYP2, MERTK, FGF1, ACKR3, IRF2BPL, COL1A1, KIF19, CARHSP1, KIR2DS4, KCNC3, FOXA3, PARP11, PTPN12, RBBP8, TMEM132A, CEP63, SMARCE1, IL21R, COMMD5, SLAMF9, CLDN2, ZNF175, KIFAP3, NSF, P2RX7, COL4A3, ELK3, EIF3I, CCKAR, GRIK5, SRPX, TLR10, DISC1, ACAA1, DAPK1, SLAMF7, HSPA12A, TMSB10, GTF2I, BATF, MRPL16, AP2B1, USP30, LRRC75A, DCBLD2, SLAMF1, WAC, GBP4, TRAPPC9, PTPMT1, AP2A2, GGT7, DGCR6, KISS1, HLA-B, HLA-DPB1, PHLDA1, LAMTOR1, BTN2A2, TRAPPC14, SHISA2, PLEKHG3, INO80E, ZHX3, CHAF1B, C10orf62, HLA-DRB4, FCRL4, H2AC4, C8A, KIR2DL4, ZNF830, RASL12, MRPL12, SEMA4G, GSK3A, CYP2D6, PNLIPRP1, GLOD5, FAM222B, SIM1, LRRN1, CDX2, DNAJA2, C2CD5, SCML4, PLEKHG4, MAGEA1, SPSB1, BTNL2, GCN1, COA4, KCNK12, RMI2, HLA-DMB, LAP3, NUDT21, HFE, TMCC2, ZNF585A, AKR7A2, PMVK, PNMA5, ACSS2, COL4A2, TRIM27, GPA33, KCTD20, VARS1, RAPH1, TRAP1, LY6G5C, DNMBP, CERCAM, GSTT1, FUNDC1, NTN3, MRPL39, GOLGA2, MRPL35, ZPLD1, MOXD1, UGT2A1, TNFRSF17, SENP8, CD79B, TSPAN7, RPUSD2, WDR13, LCE3E, SOWAHD, SPMIP8, NCOR2, NACA, DRC12, ALPK2, CXADR, PDZD11, SHBG, DMTF1, AGAP1, CNOT2, ZP1, CCL17, CCDC7, NEK8, STARD7, ACSBG1, C19orf38, ATP2C1, DDX28, ANO7, ARHGAP12, MTMR9, TBX21, SDC2, SH3RF1, DTX3, WDR46, NAXE, TACC2, KRTAP19-1, TMEM102, TM9SF4, POSTN, ZNF471, LRRC45, PCYT2, MARCKS, NBPF1, FASLG, SLC25A19, NYX, PYROXD1, DEFA5, TMEM50A, CXCL13, ZBTB17, COQ4, ZNF713, KLRK1, CPN2, MXD3, SBNO1, FBXO22, MYT1, PYHIN1, FGF5, OTUD4, KRIT1, TADA2A, IGSF9, AGBL3, PLSCR3, PXMP2, CSN2, NECAP1, ZNHIT6, RPL39, CLK4, BEAN1, IGSF3, TMEM89, CEMIP, PDGFD, TULP4, TMEM40, PPP1R3B, RIOK1, HLA-DOB, MRPL40, TIGD5, GIPR, PUS3, SVIL, MED13L, TARP, GH1, FRMD3, TRAPPC10, C6orf120, CRELD2, CD47, PLXND1, FNDC9, TIMM17B, POMK, RBM8A, ITPKC, MFN2, NBPF11, IQCE, PPM1N, FBN1, DYRK2, CD274, RIPOR1, ACE2, HNRNPL, CD2BP2, ZSWIM9, NTMT1, CD48, DAPL1, IVNS1ABP, RBM19, LRFN3, HNRNPA0, KLRC1, COLEC12, MAP3K5, PUDP, GBP1, EIF1AY, IKZF4, MTHFS, ZNF264, WIZ, LASP1, NACA2, RENBP, KDF1, SSH1, TMCO2, SNUPN, HOXB6, CXCL5, EIF2S3, RCN2, SGSM1, PXN, OSBPL2, OXT, VCF2, PLAC8, CALD1, GSDMA, LCA5, COPS2, FHIP2B, HLA-DPA1, SLIT3, HERC1, ABCC5, ITGB1, STAM, THSD1, MYO19, RGL4, CXCL11, TRAT1, RHO, ATRIP, CRNN, SNCG, PPP1R11, DOCK1, TGM2, INTS4, ZNF311, RPUSD1, PIAS3, BRSK2, IRF1, LTA, CHRNA4, COL8A1, GLTP, TMEM134, ANKMY2, COL12A1, SLC24A3, NME6, RIMBP2, ITFG2, KCNJ5, BTBD3, PHKA1, HOXD9, P2RY14, SIRT4, PIWIL2, DEFB119, HDAC1, YEATS2, SUSD3, GDF10, MTSS2, FAM174A, C1orf216, PTPN21, CATSPERZ, CYP2U1, MLF2, PRTG, SLC6A9, NDUFS3, NPVF, NTRK3, WNT5A, OR2W3, CD1C, TXNDC11, MPP7, LCP1, CMC1, ZNF831, CELA1, DLL4, PIAS1, PLA2G2D, SMPD2, STARD5, MCOLN2, SMC1A, CHD1, PMAIP1, VWA7, PRPF38B, ANKRD27, HDAC4, CTLA4, SLA2, DNAJC27, EFNA1, FOXK1, XAGE3, ZBTB11, IRGC, GJB2, FRA10AC1, ZNF284, SLC5A2, LTB4R2, SMARCA1, FAM107A, PPIB, GARRE1, RILPL1, HEXIM1, SRRM2, COQ7, DROSHA, ARSK, MATN3, ADAM15, GDF15, FARP2, MRPL49, EIF5A, APOOL, GCC2, KRABD3, PLEKHM3, CORIN, SLAMF6, CPT1A, SLC15A3, STOX2, DMAC2, CORO6, GEMIN4, SIPA1L2, KCTD6, DACT3, GZMA, MRPS25, LRRN2, TMEM127, NIBAN3, MYRIP, SCUBE2, YBX2, MCUR1, CNIH2, LITAF, TMEM217, NKX2-3, ADAM21, RAB27A, ASF1A, CTSA, MAP4K3, CAND1, SEMA6B, TCF25, CNOT6L, ZFP64, NEMF, HLA-DQA2, PDP2, NKX3-2, USP27X, TIMM8B, IL36B, KANSL1, AVEN, RSRP1, RBX1, MYOM2, RAPGEF2, TPBG, EPN2, DUSP2, CHERP, CD8B, MFAP2, P2RX5, VPS35, CCL28, ANGPTL2, MTUS1, CCR4, HIF1A, ASXL1, CIBAR2, SMIM3, NUDT2, ARHGEF40, LMTK1, GALNT2, STK33, RLN1, ISM1, CCDC85B, ARHGAP24, ZNF385A, NQO2, GPATCH2L, STK24, LSMEM2, GPR119, GNLY, TSPYL2, PRKAB2, FCRL2, TFG, LOXL2, COMMD9, CDK10, ZC3H4, MT1F, MGRN1, TMC1, INHBA, CAP2, MRS2, SPAG7, PANX3, C20orf204, OGDH, RAC2, SHISA6, FCN2, KRT10, FLNC, TUBA8, APOL2, CCR7, NACAD, ICE2, DHX35, HAGHL, SS18L2, CUL5, LPA, IFNG, BBOX1, C1orf174, UPF2, SUGCT, TMEM256, BOP1, SFRP2, ENPP1, ITGAX, USHBP1, APOL3, UBD, VWA1, TANC2, CACNG1, PHKG2, EIF1AX, SAC3D1, EBP, GAREM2, TDRD1, TGFBI, RAB37, FKBP9, RALGAPB, DNAJC18, CYLD, GPR20, CCNB3, SFXN2, ACAA2, MRPL2, HNRNPA1, LAMB2, MIOX, IYD, IL2RG, STK25, TBX19, NDUFAB1, MTMR11, SLC25A6, PNRC2, TIMM8A, COL13A1, CXCL9, ZNF146, COMP, IWS1, RGS14, BATF2, DCTN1, PRF1, ARHGAP25, PABPC1L2B, TMEM51, CD96, PITX2, MARVELD1, ATP9B, PRKAB1, PTGR3, GFUS, JUP, SFRP4, GZMB, CARMIL1, COPA, DOCK4, ACAD11, FPGS, FBXL5, MRPS18B, BFSP2, TTC9C, CHSY1, CACHD1, BTN3A1, RASEF, RAB40B, PDCD1, EMD, SLCO6A1, H2BC11, FITM2, CHAC1, IGFBP3, ZNF436, UPF1, LGALS2, RAB40AL, CNOT10, UBE2J1, CLSTN1, POLR1H, MEGF8, TMEM14B, MAN2C1, PLXDC1, CD19, TBC1D10B, LAX1, LCOR, SLC39A5, ZNHIT2, JUND, IGSF21, HDLBP, OTP, TMTC4, PLAAT2, NCR3, PNCK, TMIE, RELCH, TEAD3, RBM45, FERRY3, ELF5, NUMBL, CTSV, SPAG9, LRRC42, PALM2AKAP2, SIRPD, TUFM, MRPL14, TOMM5, ADAM22, ARPC5, CWC27, KAT2A, SLC35G3, ELOA, ID1, SPATA2, GPER1, C12orf76, CD38, NSDHL, WDR74, DPY19L4, IDO1, PPP1R3F, FAM168A, APOBEC3D, PALB2, BEST3, TMEM219, POU2F3, HLA-DOA, CDH11, CMTM3, LYPD4, PDLIM3, TTLL12, PTPN7, KIR2DL5A, ADAMTS4, PMP22, CHD4, TICAM1, CSAG1, ICOS, MTM1, CSH2, GLT8D2, RHOBTB2, GPR78, LDHC, CSAG2, PRPS1L1, KLRB1, PRELID1, DSC2, HEG1, NR2C1, SH3PXD2B, PTCRA, IQGAP3, TMCC1, ARHGEF18, NECTIN2, INKA1, CD70, FAM24B, APOBEC3H, ATRN, NPHP4, BTBD10, GRAMD4, ZDHHC17, ATP5MF, RPL23, GALC, CTSW, DCANP1, HOXB3, LRFN4, AADAT, CD3G, NDUFV2, SDHAF4, ECE1, ZNF506, FDX1, STK17B, SLC24A1, DVL1, ZNF770, GPHB5, FIBP, FCRL5, GSG1L, TBC1D10C, IDH3A, TEX11, TP73, USP35, SGSH, GUCA1B, CHRAC1, PLAAT4, NALF1, WDR11, CHCHD4, INO80B, SPRED2, ITM2A, SCTR, DIS3L, TMEM67, C1orf198, CLTRN, CREB3L1, CMPK1, GPC1, C3AR1, SGCD, AMMECR1L, FAM161B, RAD51D, GNB1, GZMM, SLC19A2, AQP2, CSK, APPL2, PITX3, SLC12A1, GALNT7, KCNF1, PYDC1, KCNA5, CIMIP2B, RAD52, BTN3A2, HIVEP2, IDO2, TMEM266, CRTAM, SCD, HNRNPDL, GRPEL1, HTRA1, SRCIN1, TBC1D13, GNS, PSMB10, UQCRC1, NBPF15, SLC28A2, ATCAY, ZFHX3, OGFOD1, ATL2, SLC46A1, IMP3, SLX1A, ZMIZ1, GZMK, CD300LG, TCHP, C8orf33, SYF2, CD27, SLC6A4, MAPK8, HLA-DRA, CSF2, CHIT1, POFUT2, DSG2, PXK, UBOX5, PATL1, MPDZ, NLRP6, RASGRP1, ZNF234, PLEKHA7, CHODL, PRDX5, GOLGB1, FAM174C, FOXS1, IL15RA, XCL1, TEX261, MAP4K1, SPANXD, FAM114A2, CKAP4, ABCA1, GRAP2, PPP2R2A, TMEM44, PHLDB2, CFAP95, AIM2, TTLL3, ARHGEF16, RGMB, ULK1, RNF19B, SLC1A1, TMEM263, CCDC51, NRROS, MRPL11, NF1, ABITRAM, IDH2, PFDN6, NUDT22, IFRD2, RAB33A, GJB4, IGF2, MYO1D, MLH3, MRPL45, CYBA, NAA11, GBF1, GRIN3A, BMP2K, KIF16B, SLC35G1, CD2, LYAR, POLA1, ARNT, CAPZB, ASIC2, DNPEP, VPS11, EPYC, SYT12, FBXO10, SLC52A2, SEMA4C, MSL3, PLEKHA5, LAMB3, TMPRSS11D, SIRPA, FZD8, SBK2, CRTAP, KLRC4, ATG14, LZTS1, CLHC1, RASAL2, KLHDC1, SLC9A6, MRPL46, SASH3, SLC38A12, GPR4, IL13, DCP1B, OR10H2, RPL11, SIT1, CETN2, MUC2, MTMR4, RTTN, NPTX1, TMEM223, UXT, SH3YL1, SUDS3, RASA1, ARMC9, PCSK5, ATP13A2, JCHAIN, CDH1, SSC5D, HCN3, DHX8, BTLA, IFT81, TEX264, FOXD3, NDUFB11, CSTF2, TOP1, P3H3, CEBPA, VANGL1, SLC25A3, PHC1, PRM1, MRPS11, KIR3DL2, GPR88, CCDC77, TUFT1, FAM9B, SEMA3F, GABARAPL1, NACC1, DCN, IFNL3, BAIAP2L2, CT47A11, GBP5, CAPN10, SLC20A1, PHEX, LRTM2, MXRA8, RPP40, TLR3, MAGEA4, ARSL, TNFSF13, KIFBP, GRID1, CCL25, COL7A1, B4GALT4, TTC16, HLA-DRB5, TEX29, AVPR2, FCN1, COL18A1, POGK, C16orf86, RAI1, KIFC1, SUPT6H, PDE6G, NUBP1, MON2, PTPRA, ZNF407, MAP7, SPN, MTMR1, LMF1, U2SURP, CACTIN, OXLD1, PAQR4, SNW1, MRPS15, DNAJC17, SPRR2E, SPOCK1, CWC25, SLC1A6, AEBP2, GEMIN5, MBOAT7, KRTAP15-1, SIPA1L3, SGIP1, HNRNPR, RCC2, IRS1, ZNF528, HLA-DRB3, TRRAP, COL3A1, UBE3B, BAZ2B, SNRK, MICAL2, MEN1, KIRREL1, WFDC12, LCLAT1, FAM120C, DGKD, GSTA1, LAMP1, WDPCP, PMEPA1, PUF60, SCFD2, SIGLEC6, MEOX2, RASSF9, KIF5A, TPI1, EDRF1, MRPS33, SCNN1A, MVK, EXOSC9, CADM3, ZBED11, P2RY13, ZAP70, ZNF862, RUSF1, NOD2, FAM234B, SLC22A1, CLN8, MEI1, CDC26, ANXA11, PCLAF, FCMR, GPRIN2, CEP170B, DCSTAMP, LRRC47, MICOS10, SMG5, LCN15, CEP290, GPD1L, GPD2, DOK5, CA14, CYP26A1, RNASEL, MVB12B, TRPC1, GFI1, MZB1, YIF1A, KATNB1, KCNQ1, TCEANC, TMEM26, GPR171, NTS, IGFBP7, CTU2, SLC25A45, PRB3, TRIM69, SNRNP48, SORCS3, IRF4, VEGFC, WDR45, PPP1R13L, MLLT11, ENPP7, C10orf95, WIPI1, MELTF, AFAP1L2, PPP1CA, ZFY, OR2M2, CLDN12, OXCT2, CILP2, WDR35, KIF3C, RPN2, DGCR6L, SERINC3, GPATCH8, DNAJC5B, EIF4E2, UBE2A, RECQL, SEC16A, CCR3, PDGFC, ANKS1A, CFAP107, BEND6, ZNF226, CLTC, LDLR, ATP6V0A1, SCO2, RPL6, IER2, CCDC196, CEL, CCDC171, TP53I13, H1-5, TNFAIP1, TMUB2, RRH, ZBTB40, TUBB3, MAD2L1BP, RBAK, CTAGE9, GLIS1, AMFR, ZFX, CXCL17, B4GALNT2, MRTFB, PDCD2, SURF1, NHSL1, APEX2, CHST15, SASH1, FAM47C, NKAPD1, CD79A, PCDHB16, LAG3, PROP1, PSMC4, ERC1, LCK, CMAS, SNX21, PYCARD, PSMD14, THAP11, CLEC4G, ABCB7, PCOLCE, DNAJC19, HEYL, SLC16A14, CD8A, METTL14, ZNF771, NEK3, GGT1, JADE3, UNC5B, EIF4A1, FBXL6, NOL4L, RNFT2, SIAH1, OR4C3, NFX1, SIRPG, FGD6, TBX5, LRRC18, ULK2, GREM2, RTN4, POMZP3, SOX4, ANKRD44, SPNS3, ICAM3, RAB15, FAH, ZNF557, SP140, PRDM4, BCL2, MAU2, FOXN2, FKBP7, ECM1, ETFB, ZNF577, ERRFI1, GJB7, FCHSD2, LYSMD2, EHD1, TMEM201, TSHZ3, IGFLR1, TMEM14C, HLA-C, BRCC3, CEP104, CCL5, AKAP8, NUFIP2, LUC7L2, ATP2A3, CNTN1, TPST1, GRAMD1B, COL5A2, IDH3G, MOB1A, CXCL14, TCP10L, SLC39A14, RAI14, SOAT2, ALX3, NUAK1, PRICKLE2, PAX4, GPR32, IKZF3, EDAR, CNPY4, VENTX, CXCR5, KIR2DS2, ATP11A, PRDX4, MYOCD, DNASE1L3, KLRC2, CDC42BPB, MACROH2A2, RGSL1, HLA-G, GZMH, NFAT5, WIF1, KRT81, NHLRC4, CEACAM3, MUC6, C1QTNF3, BRMS1, ITPRIPL1, DLK2, GALNT5, IFIT5, KLRC3, HNRNPH1, TAS2R14, CTHRC1, MFAP3L, F7, FAU, CIAO2A, SH3PXD2A, KXD1, SRPX2, BAAT, NXPH3, SLC2A10, HLA-E, ZSWIM6, UNC5CL, PPP2R1A, FUNDC2, INPP4B, DLG5, TET3, TBC1D3F, CCDC97, SLC6A19, CD5, PLXNA2, NOTCH2, STRN4, RAB21, MRPS16, GON4L, ZNF718, BAZ2A, SCML1, CXCR3, ZNF529, MCM4, PRDM2, DDX27, SOCS7, CUZD1, C11orf71, SLC24A2, CELA2A, MYO10, EVI5, NMRK2, MAP7D3, ANKRD22, ZSWIM1, RUNX2, TMEM156, GRHL1, LTBR, APAF1, FAM13A, MED1, DAAM2, DRD5, TMEM120B, H1-4, SRC, SP140L, LAPTM4A, HLA-DQA1, PLCD1, CNIH4, CDSN, MAMLD1, PLAAT5, NFU1, IPPK, PRDM7, HMG20B, TSPAN10, ARMH1, ZNF586, SERPINF1, RNF113A, FJX1, NDUFA10, HSD17B10, LDOC1, OXSM, SCYL3, CBR1, PRPF40B, AK9, SEZ6L, ZFAND2B, VPS45, MAGIX, IL11, DDOST, PHF14, CNKSR1, UTF1, IFIH1, FRMD6, CMC4, MRPL36, B4GALT2, CYB561A3, CXorf65, ARMCX4, CROT, KRT12, EIF1AD, SH2D2A, DNAJC16, RNF180, MPI, ELK1, GGA2, DUSP11, VAV2, PSMB8, HOXB1, CPSF1, DUS2, WNT7A, FAP, HTRA2, ATP10A, ALOX15, TTC7B, FDPS, RERE, TMEM71, HCFC2, RAB34, RHOT1, ALDH3B1, CORO1A, GGTLC2, CEACAM7, CLK1, PIM2, FCRL3, ATXN1, SPDEF, PVRIG, ZNRD2, FTSJ1, LIPT2, PM20D2, TAB2, STRN3, BRCA1, LRATD2, NUMB, TRHR, MME, STRAP, PRAMEF10, PYGO1, HPDL, SEMA3C, CNOT11, PTOV1, ZFP37, HES1, CXCL10, KRT86, B2M, CALHM6, APOL6, ABI3BP, UBASH3A, HLA-DRB1, SEC22C, BPHL, SSUH2, ARID4B, CHAC2, FGF18, ENAH, NCKAP5L, CEP95, GIMAP7, NUP54, GLUL, REPIN1, SPARCL1, POGLUT2, LGR4, SAMHD1, PLS3, APBA2, PRICKLE3, ARHGAP35, FCER1G, HSD17B8, SPEM1, LSM10, EFNB2, B3GALT6, CCDC85C, BOLA2B, PSMA4, HYPK, ENDOG, MAPK7, ZC3H11A, GNAZ, CD244, CXCR6, CYSLTR1, PLPPR4, SULT4A1, CEMIP2, NAP1L1, SLC25A10, PTPN22, ACY3, ZNF668, CD37, TUT4, KDM1A, UQCRH, DPH6, APRT, C8orf58, KIF4A, FAAH2, TESPA1, CD7, INSL3, PSMB9, GTF3C2, SLC35A2, LSMEM1, PLXNA1, TBCB, KCND2, OTOP2, H2BC3, PTCD1, PTPRK, RUSC2, ATP9A, HS6ST1, TNFAIP8, SPEF2, EPB41L1, TGOLN2, HHIPL1, VMA21, SLC39A6, ITK, VPS28, SRP72, NDUFV1, EMC1, MAP4K5, THUMPD1, ESAM, IL18BP, CSRNP2, ERCC6L, POMT2, KRTAP10-10, NCAPD2, HLA-A, RREB1, LPCAT3, MRPL54, CD6, RARRES2, SLX9, CIITA, FZD1, COPS8, ZFYVE27, VPS13B, MAP3K11, USP53, KCTD10, PSMC3IP, ISCU, WARS1, NEUROD2, C10orf67, FARP1, PRPS2, PINK1, ARHGEF6, TARDBP, NXT2, ZNF142, GCAT, NFKBIL1, UBXN2A, MMP25, BTN3A3, NKG7, RTBDN, DNM3, CELSR1, SOD1, ITGB5, RIPPLY3, NUP107, STK11IP, ADAMTS9, F11R, MISP, H1-3, GPRC5A, PTPDC1, HSPA12B, ARID3B, FIBCD1, SLC26A11, ADGRE1, FGF4, SEPHS2, RHOH, SART1, ETV1, FRMD5, SPATA31H1, GOLM1, CASP9, TOR1AIP2, MAP3K9, KLHDC4, NKD1, CCDC32, COX7B, ERMN, RIGI, TSPAN4, GMPR, FHIP1B, KIR3DL1, TGFB3, C1orf159, PNLDC1, SRSF9, JMJD4, ADAMTSL1, ZNF469, HMGB3, SAP130, MTHFD2, LONP2, CD247, COL4A1, FAM133A, ATP2B3, DESI1, HTR2B, ARID4A, CCL13, SMIM10, POU3F4, RNFT1, UBE2E3, HLA-DQB2, GORAB, CDK11B, ANTXR1, PSME2, BTBD7, TMEM114, VEZT, HLA-DMA, HINT2, ZNF326, NOD1, CD160, GFPT2, OPN1LW, STC1, CD3E, ASAP2, GEMIN8, PCDHGA7, CCR2, DTD1, SUV39H1, APOL1, PSMC3, PAM, JAK2, ERP44, ANO8, GSDMD, APOBEC3B, GDE1, OTUB2, SPRING1, C1QBP, GPSM3, GRIPAP1, GYPC, B3GALT4, USF3, KIF26B, PDHA1, ATXN2, CACNG7, PTPRCAP, C17orf78, CBFA2T2, ABCE1, GIT2, RNASEH2C, PRKD1, SHCBP1, C21orf91, RHOBTB3, SUCNR1, TRANK1, ICAM2, BBS5, PRDX1, KCNJ14, ALG12, ZNF384, PCDH12, SOS2, PPP1R14D, DNTTIP1, GRK2, LAMB1, APPBP2, SYCP2L, RSKR, KIF13B, ZSCAN22, MMGT1, NDUFS8, RNF113B, LAMP5, INHBB, PLPP3, IGDCC4, SKIC3, KLHDC7B, VIPAS39, TMTC3, ETV7, PLCE1, PEX16, PSMG2, ST18, HP1BP3, CHSY3, SOCS1, ZBTB41, RPL22L1, EMX1, PTPN11, YLPM1, AEBP1, PXDN, SSR4, LPAR1, FER, CTSC, NAA10, TSPYL6, RGPD5, GTPBP6, CACNA2D4, RPS15A, ISG20, SPACA1, NECTIN3, PSME1, BANF1, PRRC2B, NOS2, DKK3, SERPINA3, GCGR, SH2D1A, SLC39A13, ZNF688, GSTA5, TRPV1, EYA3, GPR3, ROR2, SUPT7L, NDUFS7, NCR1, IFI27, BAK1, ERAL1, PDE3A, TPRN, ALPK3, PDGFRB, GRIP1, HNRNPUL1, DYDC2, TIGIT, HLA-DQB1, ODF4, DIPK1C, PQBP1, SUCLG2, RTEL1, TMEM200C, HELZ2, ZYG11B, QPRT, GCSAM, SPINK5, CD52, PAK1IP1, DRAP1, ALS2, PIP4K2B, IGF1R, AFDN, MCEE, TMLHE, SAMD3, RAB3IP, RPS4X, DUSP14, ITGB7, RTCA, PPP1R3D, KRTAP6-3, ACSBG2, SUSD1, HRH2, RASL11A, CD93, ATP8B3, UBE2L6, LRRC37B, ZNF112, SHKBP1, WNK1, KIR2DL2, HLA-F, ZNF532, FOSL2, LRCH1, LRATD1, SERPINB11, CHD6, PDIK1L, GPR173, KCNK7, UBFD1, ZBTB32, NOX4, CNRIP1, RSL24D1, FZD4, RHBDD3, HCST, SLC9D1, GNB1L, ELP6, KDM5D, SLC22A25, CD40, TCTN3, WDR37, UBALD2, NCOA6, CNNM4, GLI3, MTOR, CHST13, CD3D, HAUS7, ARHGAP23, TXLNG, NUB1, STAT4, ACTL7A, THOC6, ST6GALNAC4, WIPF2, NREP, XCL2, PON2, PLAU, PRKCZ, CBR3, ASMT, PAQR6, TRAPPC2L, TMEM184B, MRPL52, HADH, CASC3, FAM3A, NBR1, CHST8, THBS2, MTPN, FBXL19, DACT1, TRIM64, ATF6, EIF1, OR8K3, CLASP1, ZNF783, PIGY, OXNAD1, S1PR4, ATG4B, DEFB123, SST, NUDT6, RTP4, ACP5, TAP1, KATNAL2, MST1, OTUD3, LAS1L, BRD1, GPT2, KALRN, CTDSP2, DCTN3, DST, GTF2IRD1, TPRG1L, SPRYD7, OLIG3, EXOSC4, AKAP19, EIF4E3, MMRN2, GK, CPAP, TRIM46, SMPD4, SLC16A8, ZSCAN16, ACAP1, INSIG1, PHLDB3, SLC33A2, GLIPR2, GEMIN6, TP53INP2, FXN, RPL23A, AMOTL2, MSMO1, LRRC39, MYO6, MMP11, ORAI3, SAAL1, CCDC117, APOBEC3F, EIF4G3, PNN, TNFRSF13B, RPTN, STAG2, PRADC1, FHOD3, BLMH, TMEM204, ZNF747, ATL3
Column: JCMM-28-e18021-s011.xlsx-Sheet1-Unnamed_10

Paper: PMC10805490 (part 2 of 6)
